Paper: PMC12264910 (part 1 of 2)
Gene lists read by software from the paper's tables and supplementary files (Rummagene). Names were converted to human gene symbols, whatever the organism studied; row order is not kept.

Column: fvets-12-1605252.nxml-Table_3-Gene
Genes (10): OVOL2 COL7A1 ZNF385D MMP7 TIAM1 MAP3K8 NES PRKCA KDM8 WNT16

Column: Table_1.XLSX-Table9-Unnamed_4
Genes (720): STX10 HM13 BPHL KIF2B ZFPL1 NDUFS2 GTF2E1 SEC16A GUCY2D SLC43A3 UBR2 GAK STAP1 RASGRF1 NSUN4 ECT2 DEDD TOGARAM1 SNRNP35 TCEA3 TXNL4A MEIS1 STC2 PLEKHA5 HDAC8 FANCC PNCK STRBP FOLH1 TMEM109 ATAD2B GAPVD1 WAC DENND2D RPS6KA3 VAMP4 CFI CT83 LMOD1 DPH6 ALDH1A2 AMER1 MVK MAGED1 FOXN3 ARNT2 TBCE ARL8A DARS1 SLC9A9 IGSF1 PPP3R1 AGL CDK5RAP2 RBMX SPTA1 EFL1 AADACL3 SLC22A14 LBR DCLK2 GCDH TOP6BL ZFP91 PTCHD1 GPR156 DNAI4 DYNC2H1 PFDN2 PRAF2 ADAMTS4 FNDC3B SYT4 PRUNE1 PPM1J EXD1 AKR1C3 CDH4 MYOM3 RACK1 JAK1 RABGAP1 SGPP1 SPIN4 CLMN L1CAM CWC25 MAST1 DOCK1 ST7L ADAMTS6 PSPC1 EDA CD1D BPIFC TMEM163 SLC4A7 HEG1 DDR1 ALDOB LGR6 DSCAML1 PRR14 CPA5 HOXC5 KCNH8 ZC3H12B RPS6KA5 NUDT13 ACYP2 BRCA2 PIP4K2B ITFG1 IL33 CRYBB3 ADAMTS5 ZNF275 SDHB SWSAP1 HOXC9 SLC9A7 SPESP1 SSBP3 LPXN G2E3 ADSS2 GLG1 CLEC4D ARR3 MANSC1 HCFC1 EBPL EML4 FER ADARB2 FBRS PDE3B TREX2 FLT3 CRYAA KIAA1614 STYK1 RXFP2 ATP8B4 ASH1L AR MYH11 SUPT3H PLA2G2E PCDH9 CXCR4 TNFSF18 PPIP5K1 SLC8A1 TMEM74B GPR173 PRPH2 ZDBF2 RAB4A CNTNAP4 TM7SF2 PXK AACS HCN1 TMEM181 DTNB UBE3B COG5 UBE2K HSF2BP CNOT12 USH2A MYOCD ATRN RNGTT APP ZRANB1 PAPLN MAGIX GLCCI1 TRABD2B DNAJC13 CATSPERH NNT HOXC8 TMEM47 BTRC ADGRL2 RCL1 PHF24 DOCK4 ACAA1 TENM1 ZEB1 ADCY10 MYO1G CNOT6 TANC1 AFM GCNT1 HMGN3 RBM41 PTPN13 TIMM17A KCNQ2 BCLAF3 MRPL42 JAZF1 SAMD3 C8A FARSA CAPN6 NDUFAF6 SEMA3E PLA2G4D SMIM20 IQCF2 GABARAPL2 HOOK1 USP27X P4HA1 GATA5 GINS1 LIN54 CHST7 BPIFB4 CFAP58 SOS2 TSC22D3 RABGAP1L POLK PDZD11 VARS2 FAAH NRXN3 ARHGEF9 PLS1 AKAP4 PODXL LIPT1 LIPC ADGRB3 EDN3 DOK4 ZSWIM6 SV2A COPS4 ASTN1 ZNF804A MESD SMIM3 COL19A1 ARHGEF6 HDAC9 MIER3 SCN1A FOCAD ARL3 SEMA6C MICAL3 CLCN5 PPEF1 RCE1 RIPK1 LRP1B ARX RASSF5 CRY1 GAB3 TYRO3 COMMD1 DAB2IP PRR11 EEF1A2 RAPGEFL1 ABCC1 LIMK2 CEP44 MNAT1 PTPN12 BNIPL RYK SYNGR4 TMC1 NME9 KCTD13 ANXA1 PPDPF SEC22B CARD19 PHKA1 WDR45 NCKAP5 AMZ2 PC RPP38 ZCCHC2 MAOA NPFF ATP7A NAA10 NINJ1 NRXN1 PDE4B MSN TBC1D4 CUEDC2 NUDT9 BTBD9 PRKCE RFX7 CEP41 CDNF CASP1 DNAAF10 BEND5 TEX11 MED4 CCDC171 PCCA CCDC120 PPIB FGFRL1 DNAJC27 SKA2 PDIA3 SPICE1 KDELR1 CHM CARS2 MITD1 CPA1 CLASP2 ZC4H2 GOLGA7 PRKCH MOXD1 SHQ1 TNFAIP3 STPG2 TMTC2 PHF8 FBXO7 ZNF689 HEPH AOPEP PEX26 NCOA3 DMXL2 PRDM6 LPP AVPR2 TKTL1 DGKQ PSTPIP2 EHBP1 TCF12 PAK3 GHR PRDX2 TSGA10 STON2 DUSP9 PLIN2 SNRPD3 TOMM40L STRC DAP3 GRID2 ATG3 AWAT2 COL11A1 CCNQ MLANA LAMP2 MALRD1 RRAGA HAUS7 KIAA1210 CCNI2 BCAR3 EGLN3 DGKK TNIP3 UBXN7 PARP4 C8B FMO4 MSH2 UCN3 SH3GLB1 MYF5 NIBAN2 SH3RF1 TLNRD1 ITGB1BP2 LAS1L PIP4K2A CHN2 SP2 DDX54 PTPRK RUNDC3B MTRFR PDIA5 TEX28 PHYHIPL GNE TARBP2 KIAA1671 SACK1A LMBR1 MTTP TENM2 SND1 FAM53B RAB9B KCTD10 REV3L SULF2 ARHGAP4 KDM4C SUMF1 DOCK8 CDX2 NCOR2 TSR2 CCSER1 MYO5B ACSBG1 CFAP69 L3MBTL3 TMEM17 CPAP RENBP GPC4 PLP2 FGF7 ADAMTSL3 POLR2C NCOA2 PPM1L CTDSPL2 TTF2 TBC1D31 CLDN17 DPYS SLC6A8 COP1 KIF3A TTC39C RTCB SNX1 PWP1 MED6 FSTL1 EIF4EBP1 BTNL2 COQ9 SLC6A14 BOLL KCNJ15 IFT80 MTHFD2L UBQLN2 CCL2 LDOC1 TMEM175 RITA1 CDC42BPB GLIS1 IER2 MBNL3 CRTAC1 CABCOCO1 TTC28 MRAP2 TMEM41B CHCHD7 PGAP4 FAM120C STYXL2 BAZ1A NUDT12 ABCC9 PPP1R14C ZC3H15 VCPKMT CABYR SLC9A6 THSD8 FHAD1 BOC BCL2L13 SOX5 CAPZA1 APOA2 PLK1 RTBDN CTNND2 MLH1 SLC16A2 METTL8 AMOT RFTN2 NCAM2 DACH2 IKBKE MAOB CNOT4 ZMYM3 GPAM GON4L LIPH EPHA6 ERN2 BCAP31 UBL7 NSUN2 REPS2 BIRC6 CYFIP1 ETFA GRM2 SYP NUGGC NOPCHAP1 PTPN7 CHD7 CHRNA4 XYLB MED12 NAT1 CNTLN SMAP1 RB1 KIAA0825 MYD88 RAB3A CPB1 FGF13 MYRFL UFL1 IQUB IGF1R ARHGAP26 OXSR1 TSPAN7 CCDC73 MECP2 GPC3 IQGAP1 UVSSA OTUD7A KCMF1 TGFBRAP1 CPAMD8 FGD1 PLCL2 SRMS MYO10 MACROD1 ABHD6 GABPB2 XPOT THSD7B PRPF19 CXXC4 SEZ6L2 CADPS2 GPR37L1 PDZD2 GABRA3 HOXC6 ZNF280D MCF2L2 SCFD1 URAD MINDY1 NF1 VSIG4 CLEC4E FMNL2 NDC1 SLC23A2 NONO FBXO8 HMX1 GABRB2 GRK7 HAUS6 FYB2 CPE SUCO PDE2A RNF185 UBP1 PSMD3 IQCF6 ACE TRMT2B RNASE6 MICU1 GALK2 PRKCI GFRA2 MPHOSPH8 ATRNL1 BOLA1 ANXA9 TPPP2 SLC6A17 RAD21L1 ERCC6L2 MOV10 MAP4K5 TSPYL2 UBASH3A RNASEH2A TUBA8 ALOXE3 PTPRT ASPHD1 RCAN1 VPS13A RAD50 PKNOX2 TECRL RPL10 EPG5 TAF4 SLC2A13 TUBB2B VMP1 HS3ST2 CASC3 SMC1A TFEC ITGA11 VPS51 GOLGA7B REM1 ZNF711 TMPRSS7 CAB39L CALCR SLMAP PTK2 CAMKMT ERGIC3 RILPL1 CEP162 PELI2 TMEM154 SLC25A43 WBP1L LNX1 DRC10 DEF8 ASXL1 SHROOM4 PRICKLE3 PDGFC GRM8 PCMTD2 MBIP PCYT1B ID1 TBX2 GNL3L RNASE13 THEM4 HCK MYH13 RSPH1 KCNH6 RHBDL3 GRIN2D JDP2 EFNA5 SLCO5A1 CDC27 CPA3 TWF1 SDK1 GEMIN8 STON1 ATP11C SLC68A1 HBP1 POP1 NIT1 SNX22 PPFIA2 GSDMA TTN CASP7 DENND3 TBX15 ST8SIA2 DENND5A FGFR2 ST6GAL1 ING1 ARMC2 R3HCC1L SPARCL1 BOLA2B MSTO1 CDK2AP1 XNDC1N EDA2R CLCN3 ADCY2 SOX3 TEX14 PRDM4 TMEM71 ITPR1 ACSL4

Column: Table_1.XLSX-Table10-Unnamed_4
Genes (696): ALG9 GULP1 NPC1L1 PSMD2 CNKSR2 RNASE13 POLR2C DYNC2H1 PRR11 ITM2C BIN2 RBPMS SLC5A8 NINJ2 NOX5 CRTC3 SLC35F1 EIF3L IQGAP1 TEX14 TPGS2 NUGGC PPP2R1B ATRNL1 XPOT PDIA5 GGT5 PCYT1B HDAC9 NUDT13 SGIP1 SPATA4 GMPS CFI KLHL4 TIE1 CYBB MRTO4 TMED7 COQ9 BRCA2 SLC4A1 ZMYM4 EVL EVI5 UGGT2 MCM7 CCT2 ARHGAP31 HBP1 JAM3 AGTPBP1 AFG2A CHM WHRN BAZ1B ALOX12 CTDSPL2 TSPAN5 SHQ1 FOLH1 MMADHC IL31RA BTG4 RGS12 SLC27A5 CRPPA TOX SLMAP PBRM1 CAMK2N2 PROC NANOS1 SNX3 P2RX3 AOPEP SLC9A9 DMXL2 ATP5F1A UBAC2 ERICH3 NOP14 LRRC7 RNF32 EPB41L3 AMER1 PPIB DCTN5 MMS22L GBE1 CDR2 KCNA3 ZNF653 VWA5B1 SWSAP1 ZNF423 CCDC14 INPP4B RANBP6 CD53 AHR SRSF6 NCEH1 NDC1 TIGIT ATP6V1E1 PRKCI SMNDC1 RASGRP4 CPAP DSCAML1 NDUFS4 ZDHHC5 ADNP2 RACK1 TCF12 EFHD1 HAUS6 ERC2 DCLK1 ANGPT1 MYF5 TTF2 WDR45 TECRL CFAP20DC PPP3CA TBCE ALK IL22RA1 UNC13C THSD7B PM20D2 TSC22D3 SNN TMEM163 CABYR STC2 SMIM3 STXBP3 GRM8 CYTIP DYRK3 DRC1 FABP4 TEX11 SUPT20HL1 MYO1G SND1 CGNL1 GNPDA2 BAZ1A GRIP1 UVSSA ATP2B3 KIAA1671 KLHDC10 GPR50 MORN3 KIF23 BOLA1 LRGUK RCSD1 PDE6C UBE2K TMEM17 ABCC1 DRC4 ZNF507 SPICE1 MPHOSPH8 CYYR1 CACNA2D2 ADAM11 SIGLEC5 TFEC RELN NUDT9 BRI3BP ABCF3 CCDC171 TBC1D14 ERLIN2 SASH1 VPS8 IARS1 SCFD2 TTC39C FLYWCH2 APPBP2 PIP4P2 ITGA8 AMBRA1 LAMP2 COG5 LRRC55 PLOD2 RLIG1 TAPT1 SPARCL1 PAPPA2 GAREM1 INPP5F HACD2 CALCR SLC24A2 GLIS1 AKIP1 ZC3HC1 ATL1 TBL2 TAB2 ENTHD1 EFNA5 DGKI FSTL5 USP27X ASXL3 LRP6 PARP4 FAM53B PAK3 NFKB1 CLVS1 CUX1 KIF1B HSBP1L1 PRAF2 ZNF618 SOD2 FAM13C KCNJ15 NUP62 KCNT1 E2F3 GATC FPGT SEC16A RASSF5 ME1 LANCL1 FGF13 AGK PSME4 GRK4 MSN BLTP1 ST6GAL1 CLCN2 JAZF1 RBFA KMT2C LMX1A FAM131A AFM TPPP2 NSUN2 SV2A SNX19 DOCK4 GAB2 RABEP1 DOK5 VBP1 ELAPOR2 PDGFC VSIG4 FRMD1 NPTXR RNASEK HEPH MCF2L2 SOX5 PTP4A3 POLK SRSF9 HDAC8 WAC WDR17 ADGRE1 MALRD1 TMTC2 KAT2B IGSF1 AADACL3 SPIDR NFATC1 METAP1D AGPS PTBP3 PLEKHA5 ECT2 PNPLA1 CELF2 ERBB3 PTPRK MBIP WFDC1 EXPH5 RCBTB2 TYRO3 ZNF800 SIGLEC10 GFM1 ODAD3 TAF6 RNF182 MED27 STAM NFE2L2 RFX7 RORB ITGA1 CHN1 EIF3A TBX20 ITGB3 IL4I1 KIF2B ASCL4 YPEL2 MYO16 KIAA1614 MRPS11 ADCY10 MAML3 MSH2 LRCH2 CNOT6 TTC28 ZNF326 DNAAF10 PI4K2B DMRTA1 SELENOS TNP1 TNPO3 RAPGEFL1 MAEL ATP11C BRD10 CHRD NOL4 ZNF710 COL11A1 TAF4 MNAT1 STYXL2 SPMIP4 POP1 FAM151A VWA5B2 CIMAP2 DDX10 NELL1 MUTYH EMC1 MSRB3 TNFRSF11A DGKB SLC22A23 PSPC1 SPG11 FAM124B UBR2 DNAI4 TRIM33 ASAP1 TSPAN8 ELOVL6 ENTPD3 GRIN2B EIF4G1 KCNAB2 RUNDC3B ABR DAZAP2 ZSWIM5 XXYLT1 ROBO3 IL2RG INO80D SLC43A3 QSOX1 ECT2L PPP1R14C REPS1 PAK1 SPAG16 PCDH8 WWC1 CDH1 ABCC9 SH3GLB1 TNKS2 BFSP2 ASB5 OSR2 IL2 FERMT1 TMEM74B LEMD3 ACSM1 PTPRD CELA3B FGD6 CRYL1 RYR1 MYRIP TSPAN7 EPS8 ZFPM2 RNF17 TNS3 CNOT4 SAXO1 CD69 ANTXR1 JAK1 ARHGEF38 DAAM1 SPRY2 LTBP1 TRHDE TRAPPC10 GAPVD1 SORCS3 SELENOH CC2D2A ITGA11 CAMK2D PTBP2 CSDE1 GUCY1A2 KHDRBS3 CFB CNTN5 MED12 UFL1 GRID2 OSBPL1A TBC1D17 POLR3E KCNQ1 XYLB KIF12 BIRC6 ZNF521 DUSP10 HOXC5 TSPAN11 UCHL5 ZNF3 MERTK ZFP92 FNIP1 MAP2 PLPPR5 GPC3 OGDH PHYH ZC3H12B THPO CPE SLC15A5 SFMBT2 CENPW R3HCC1L PLPBP TENM4 MYO3B HAUS1 CMTM4 ADGRB3 CEMIP2 MESD PRDM16 MICAL3 HOXC6 TMX4 TMEM68 PDE3A CDK19 SLC41A2 VPS13A ALG3 TRIT1 B3GAT1 RRM1 MLF1 SDK1 HEATR1 GABRA3 TMX2 GRK5 COPS6 SOS1 ARID5B CCDC194 RARB MRAS ARFGAP3 RBM41 POLR2H CTSF DGKZ NCR3LG1 DLEC1 TMEM41B SHROOM4 IKBKE RAB39A CCSER1 ANKRD10 NAT1 BPIFC GPX2 THOC2 RABGAP1L STX10 ZNF385B TXNL4A ZDHHC24 FOXO4 TBC1D2 PLXNA1 ACTN3 PRPSAP2 RRAGA INSRR BCL6B TENM2 PTPRR ST8SIA2 SEPHS1 CHD6 SAT1 ENPP7 HOXC9 COLEC12 TTC22 GLT1D1 MLXIPL AS3MT IKZF4 ROBO4 EPB41L4A LRRK2 DLG5 ASB4 COL22A1 DTNBP1 ARID2 NCAM2 ZNF324 TMEM47 CDC6 PRDM4 IL1RAPL2 HAO1 ASTN2 BNIP5 ABCA4 GNL3 CFAP184 ARFIP1 DECR1 TENT4A ANO10 PRKCSH AMPD1 SDHAF3 PLK1 EPOR ADAMTSL3 AP4M1 PSKH1 ZC4H2 ZFR2 KITLG MKLN1 CLCN5 DARS1 HOXA13 RFTN2 EMP1 TNNI3K PARD3 REXO2 BCL2L13 NR6A1 CIAPIN1 CCM2 RAD21L1 REM1 MED19 DNAL4 DEF8 TERB2 CCR7 ZNF292 CNPY4 LRP1B KDR SEMA4F HOATZ FCGR3A NTRK2 RPL14 ZNF451 KATNIP ADA SLC35D4 XNDC1N SUSD2 SGPP1 TRPS1 ALDH1A2 NUDCD3 KIAA0586 TTN CDKL3 ERN2 SLC4A7 MED13 NCOR2 CCT8L2 DEFB124 DXO HPDL SHLD2 MAMDC2 KCNH8 ESRRB DPH5 DOCK8 SLC22A11 PWP1 EFHC1 EEF1B2 STPG2 SCAF8 CDH4 CCNQ ZNF704 FGGY HOXC8 CSMD3 CCDC120 ADGRD1 B3GNT7 GNE ANAPC1 GRM7 COQ2 PIK3R4 EEPD1 NELFE TGS1 SMOC2 ELAVL3 PRKDC DMTF1 IGF1R ALMS1 RGSL1 TADA2B ZNF770 DENND5A YAE1 CEP290 CDADC1 RO60 IER2 SAV1 AFG1L ANO4 BICC1 CCAR1 ICA1L CABCOCO1 DMRT2 BCAS1 DST KIAA1328 USP12 PLVAP ZFPM1 RTCB STAG2 IMPACT CARD11 ARHGAP20 MPHOSPH6 BTG1 RASEF

Column: Table_1.XLSX-Table12-Unnamed_4
Genes (596): TRIML1 ANGPT4 TMEM128 DUSP7 PSD SLC43A2 BOP1 ALDH4A1 RTTN SLC23A3 RASEF RAB28 PBRM1 HMGB1 CD6 SLX1A ALMS1 CBFA2T2 TET3 SLC43A1 SGF29 HDAC9 LRPAP1 MYLIP ARFGEF2 RTN4RL2 FBXW4 ABLIM3 COL5A3 ELOVL3 RBM20 CTTNBP2 PRKD1 SRGAP1 COG5 OTUD7A GABRG3 FBXL5 URB1 KIFAP3 RBM41 BTG2 KCNH1 DAGLB XKR6 KIFBP PITX3 MIEN1 BRPF3 AK3 SUCLG2 PYCR3 ARHGAP44 CPQ EXOC2 FMO5 SPECC1L JAKMIP2 HERC4 NPEPPS PLIN1 MAOA IL1RAPL2 DAAM1 RABGAP1L CEP104 MADD SPAG1 RREB1 NEUROD4 CUEDC2 SLC66A1 GRAMD1B KIF13A LZIC ETFBKMT GBF1 HHAT RNF220 CAPN10 PACRG LRRC1 FBRSL1 DNER ENTHD1 INPP4A ACADL DIABLO ARHGEF6 SFR1 SOX5 HDAC4 EFNA5 MAPRE2 BTBD7 DMBT1 FOXP1 CNTN3 PHRF1 TMTC4 CLSTN2 NUP107 BMPR1B SLC38A1 ROR1 KMO MC1R ICOS CCDC171 LRRIQ1 SLC24A3 DHDDS CHTF18 SHROOM4 ASAP1 CHD2 LPP ACSS1 RWDD4 MITF MRPL41 F2 MAFK EVA1C FCGR1A DDX21 TACR1 HOXA1 TXLNG PER2 LEKR1 RPL35 ZNF804A ERC2 GRIK2 WFIKKN1 MROH1 SYTL5 DYNC1I1 EFNB3 PUSL1 KCNJ6 MYO1E NEIL3 SMC5 SORBS3 ANO5 CYRIA CCR7 NKX3-1 ELP4 SLC10A6 GYG1 KDELR2 BMPR2 VPS33A EBF3 PRRT2 BCLAF1 ERGIC1 MRRF ADGRF1 BIN1 ARL6IP5 FKTN SHCBP1 TP53 TNRC6C ADGRL3 DDX59 MBTPS2 DISP2 TMC6 ABHD2 TRIM58 SHLD1 CCDC33 FAM13A ITFG1 PEX3 ACVR1 CNTN5 CXCL8 ECEL1 RBM18 LYAR ADGRV1 ASCL3 NR6A1 IVD AK8 SPIC ITGAX BUB1B PRSS56 SPRED2 RFXAP LMOD3 SMPX GFRA2 ADAMTS3 ZGRF1 EAF2 BET1 NTSR1 GTF2I DTX2 PRKCZ LRRC56 TBXAS1 ODF2L KLHL17 FYN MTOR NEMF KLHL2 SLC66A3 IGF2BP3 ARID5B MYBPC3 RAD51B FARP1 RBBP7 ACAP3 PEX11A ANKS1B SOCS2 METTL26 SERPINH1 WIPI2 CAMKMT SHB SPART HSD17B2 TNFAIP3 FSD1L PES1 CXADR JPH1 MDFIC2 TBC1D21 KANSL1L CORO2A TCEAL1 TPD52 NSFL1C PRORP INO80 UVRAG TAS1R3 OTOP1 SYBU EVC IFT22 PTGS1 TMEM69 TMEM132C QTGAL NOCT CHST14 ROCK2 TTC1 NMRAL1 NRIP3 RBBP8 CKAP5 ESRP1 SLC44A2 ARRDC1 SCNN1D RIMS3 TTLL9 FBLN5 SLC38A6 ARL3 WDR38 MAST2 ELAC2 LRRC4C NOC2L CDC42EP1 GRB7 DNAAF8 NRP1 SLC30A9 THNSL1 CDH5 IGF2BP2 SLC25A32 DSCAM POLR3GL WDR36 SEPTIN11 IHH SLIT1 LRIG1 CDH6 SFXN2 STOX2 GGA1 MYOM3 GABRA5 PKHD1L1 PNPLA7 ALKBH1 GAPT CTDSP1 DUSP15 IL27 CYP11A1 AKR7A2 MMACHC POLDIP3 TNFRSF8 DYNLT3 FUCA2 RAP1GAP2 MPDZ VWF AMY2B YPEL4 CYP2E1 TENM1 PDLIM4 INTS1 ITGA2 RORB TENT4A COCH MTUS2 MTHFR UTP18 DLX3 DRD1 PDHX STXBP1 RNFT2 IL2RB CFAP36 RTN1 COQ8B SMAD7 DNAJA3 LIX1L CD69 MYO16 KIF7 TRAPPC11 EOGT SNPH LMNTD2 ZSWIM9 GABRG2 CACNA2D1 MSRA PELI1 FAM186A CEP85L PPY LRP12 MPHOSPH9 FCHO2 PRDX1 TRAM1L1 CAMK1D PDZD2 MBNL2 PLEKHG7 AGTPBP1 TMEM268 PRUNE2 STAU2 MYO6 GRM8 ANKS3 RRP7A PRPF18 NECAB3 NECAP2 CCDC39 ARHGAP24 VIL1 FKBP1A SLC35F6 ENGASE LGALS2 ZFAT ADGRL4 RGMA INTS11 SORBS2 TBC1D8B ARHGEF10 MDFI CAVIN3 MROH6 GALNT18 GAB2 CXCL12 PDE4B CARMIL1 SNRPA ITPKC ESF1 AASDHPPT GPR55 XPO6 JMJD4 STRC SCARF1 ANAPC10 RND3 SENP2 SLC2A5 ITCH TTPA MAZ ELF2 GABRD FBLIM1 HOXA2 BACH2 NFIB CUX1 SIM1 CRPPA COL6A3 WRAP53 MEIS2 PYY SNX6 SLC25A48 SCAPER NCAM2 EXOSC10 LRRC47 BAHD1 MYO15B DMXL1 DPH7 SEMA3C SCN5A MED14 CLCA2 ARB2A DBNDD1 NR5A1 GLIS3 ADAMTS7 ACOT6 PTPRZ1 SPOCK1 UNC79 NT5DC1 VWA3A DRC4 ANK3 CSMD3 EXD1 RNF175 AQP4 LARP7 TUBA8 SACK1F TNS1 KCNH5 TOPAZ1 HDAC6 CPTP CNGA3 NEGR1 KCNH2 AGMO BIRC6 GSDMD ZNF614 THADA SYCE1 SLBP UNC13C SLC27A6 KIF2B ZDHHC13 RPUSD1 SAMD11 HAO1 SECISBP2 KIF27 ERBB2 GGH CRMP1 TOP1 TRABD2B UBE3D NAMPT NCKAP5 KCNB1 KLHL27 CCSER1 WBP1L TTN CORO1A VWA8 ANKRD17 TMEM184A RAD51D NASP ACTMAP ERG DYNC1H1 PTH ADORA2A EVC2 APOBEC3A SLC25A53 ADCY8 PTPN13 BFSP1 AGTRAP REPS2 DOP1A METRNL RCN2 PARP12 GNG13 LLGL2 TESK2 ANXA1 FRMD4B CCDC163 UBA3 GIPR TCF25 MYPN KIDINS220 CDH20 SPMAP2L TTC7B SRP72 TSNAX PDZD9 NPC1 BEND4 AHCY CCNI KNSTRN RDH10 TP53INP1 MEP1B HMGN3 EEF1D ANKRD34A CFAP43 CACNA1B FMNL2 TAS1R2 PTPRK CARS1 ABCD3 PHF3 SDCBP2 TICRR SERPING1 MAVS STRN3 APMAP MTMR9 PPM1L KIZ RNF43 APAF1 ALG14 WDR35 HERC3 SLC15A2 TTLL7 FNDC3B SHISA9 SPIRE2 FBXL15 DOCK6 AKR1A1 PRKCE NUDT16L1 ALX4 OPRM1 ACSF3 PAGR1 RBFOX3 EIF3H PEX26 PRDM2 MYCBP2 GPBP1L1 SOX9 CACNB2

Column: Table_1.XLSX-Table13-Unnamed_4
Genes (735): CDH8 CDH20 NFKB1 GREB1L LRBA NRIP3 TTC38 USP40 SPICE1 CLEC2D NET1 UPB1 RING1 NUBP2 GABRA6 DKK2 CD69 LNX1 DISP2 TFRC CACNA1D TBC1D8 CYP2E1 CLIC5 EPHA6 DPYD NRBP1 YTHDF1 KLHL2 MTCL1 GPR158 MAPK10 RTN4 GALNT7 PHTF1 GABRG2 IWS1 JPH1 NEUROD4 DMBT1 FAM13A PTGER3 COL24A1 DNAH3 CHMP4B ITPK1 SLC14A2 DOP1A XXYLT1 TMTC4 TMTC1 SLC30A1 RET UNC13C MED13L MDFIC2 EEPD1 TMEM65 GRM4 PCSK1 CAMKMT GATA6 COCH PDE4D CD53 AGAP1 CFAP221 RIOK3 CRY1 SPIRE2 ENPP2 TXLNG AK3 ARB2A HDAC9 DUSP21 TFR2 PON3 IL18 PIAS4 ALK TMT1A FBLN5 ARMH4 TRAF3 TRAM1L1 TRRAP MTHFD1 SOX9 XKR5 DACT2 FGFR2 PLCD1 CEP192 MBNL2 CPQ SGF29 CLSTN2 NETO2 MYF5 RPP30 GLB1 ODAD1 HERC3 CHD2 SLC38A8 TBC1D4 SHCBP1 TMEM131L VWA3B OTOF SHANK3 SPIDR CHRNA7 HEXD OVCH1 CHGA ATP13A5 AMN ZFYVE28 CAVIN3 STAM SUPT3H SPECC1L DNM1 MUC12 HSPA12B LNPK MAOB PADI3 DRC4 FSD2 PDSS1 WDR86 GPC3 GDA RBKS DST SAMHD1 KNSTRN ABCA12 MMP28 SLC24A3 CHD6 KIFBP MOSPD2 CCDC107 RSPO4 BTG1 SEMA4D QTMAN DYNC2H1 SLC35H1 ANXA1 NDUFS2 GYG1 GPHN TMEM128 KDM7A MAP4 RBMS3 PARP12 LRPAP1 NALF2 CNGA3 COL6A5 SERPINE3 RASEF UBAC1 IHH LINGO1 XRN1 SCAPER EME2 MIGA2 FAT4 CADPS TAS1R2 HOXA1 FSD1L GPC5 NEBL SESTD1 ELAC2 CLDN3 AKAP11 ENG MYLK3 ALDH4A1 OSCP1 PRSS56 CAPS GIMAP2 SLC66A1 SLC9A7 MEGF11 LONP1 TJP2 RNF17 KCNH2 SEPTIN3 NIBAN2 SYBU ADGRL2 MYO18A MAFK IQCH ARHGEF10 MAPK1 CDH12 ASCL3 SIRT3 LDB2 DNASE1 ELF2 CFAP44 RGMA UNC13B IL27 EXD1 SLX1A APBA1 AGTRAP NUP210L ERBIN CRMP1 B4GALT5 MAN1B1 CACUL1 FAF1 FAM209A PBLD BOC MYCBP2 IGF2BP3 AMY2B FBXL5 EVA1C GDF15 ABRACL SOCS2 HDC AK8 LIMCH1 NAV3 SLC35D4 MREG COPZ2 ZDHHC13 HDAC6 IL4 PPP2R2C TLN2 MPHOSPH9 SOX5 RAP1GAP2 LGR4 CAMSAP1 APAF1 RNF175 INTS1 NKIRAS1 GABRA5 SYTL1 SLC15A1 ACIN1 TRIM27 MUS81 TSPAN3 MOB1B ZAN PDZD9 ERCC6 MINPP1 ADRA1D MBTPS1 HMGA1 ILDR1 BTBD9 SLC39A7 KATNIP CUBN MPDZ SYCE1 MTCL2 NRCAM SRCAP MRPS15 SRP72 FGF5 SLC28A3 USP31 PAXX SKIC3 CFL1 XPO7 RNF13 RTF2 ADAMTS4 DIS3L2 SLC43A1 KMT2C SPEF1 ARHGAP12 IL17RB AGTPBP1 PRUNE2 HNRNPH3 COL1A2 RNF217 MATCAP2 FBXO39 AVEN NAB1 FAXC APBB1 DYSF CLIC3 TMEM132C WIPF3 RGS5 PHF24 ARMC3 WDR13 SENP1 PFN2 CSF3R MAF CD72 PRKG1 DCAF17 PSMD13 AGPAT5 KBTBD6 P2RY13 HMG20A SDHB CDK12 KRT79 DDX21 NCKAP5 HEPACAM2 DGCR8 TBX15 ALDH2 GNB2 ASPM WDR93 INTS6 COL19A1 TMEM222 COL4A5 IL20RA ZFAT SELE FUT8 TRAPPC11 RNF213 MTUS2 MAN2A1 MC1R DOCK1 MCF2L2 GALNT9 YPEL4 COG5 CSMD3 VWF AKIP1 LAMP2 ITGAX PDE3A SHOX2 PLAA TNS1 PITPNM2 NECTIN3 COL22A1 GNE LRRC1 ADORA2A GTSE1 CNTN3 TOP1 PRP4K BCLAF1 CHST4 TRHDE MTR SH3GLB2 PID1 PRDM2 FRY HHAT ATP13A1 IFT172 ARL13B GABPB1 JARID2 DBNDD1 CTTNBP2NL MITF KNG1 HSD11B1L TLDC2 TIMD4 ARVCF RABEP1 WASHC5 SIGLEC1 TSLIG3A RBBP7 NR3C2 CLTRN EBF3 GALNT13 MYO16 ANKS1B ERGIC1 BICDL1 EIF3H ICE1 NEDD4L LPP KRTCAP3 SMAD6 RYR2 CPB2 PRORP LPGAT1 RTN4RL2 SF3B3 AKR7A2 SNRPD3 PTPRZ1 HERC4 PDZD2 NUP188 FAM3C ECEL1 EOGT PACRG KDM6A NRTN SPSB3 SNTG2 NFE2L1 PKHD1L1 NPDC1 TNFSF11 DNAJC5 MBTPS2 ZNF114 NUP107 CHST7 KIT TPRG1L PRDM16 RYR3 TERF2IP IQCJ GIGYF1 CCDC157 MLF1 ESF1 DPF3 BEND4 DPH6 BAAT IFT122 HYCC1 ITGA2 PGM1 ADRA1A AMOT RASL10B SIT1 EDNRA NUCKS1 TLL2 FRMD4B FAM81B TSC1 PRMT3 MICOS13 PHKB PLPPR1 A3GALT2 BIRC7 ZEB1 RAD50 NSMCE2 ABCB9 EBF1 PRIM1 TMEM163 LTA4H SSBP4 CST7 SNN DPY19L4 TCIM COG7 SPRED2 WDR47 CNTN5 TRAP1 IRS4 CRB1 ASTN2 OMA1 WRAP73 ZBTB16 FYN MTA1 MAD1L1 CARS1 FPGS SLC25A46 C8B MTERF1 USP38 GUCD1 STK3 EIF2AK4 CATSPERD FUT7 TBC1D32 GAD2 STMN4 FKTN ACR LRRC25 JAZF1 IRAK1 ADGRL4 RXRB PIKFYVE SLC30A9 LSM2 EFCAB6 DPP7 OGFOD3 NOTCH1 OSBPL1A IGF2BP2 HOXC12 MECP2 MKKS VILL LYPD6B ZNF341 MTSS1 COPRS TPD52L2 KCNH1 STC1 STK4 COMMD10 SF3A1 TRIML1 CDC42BPB NFIB RFX2 LRCH1 TPST1 PHF3 COLQ HOXA3 SNX32 LRRIQ1 CDNF NPTX1 HTR7 TTC28 SLC27A2 TBXAS1 SPACA9 TRAK1 TNFAIP3 LMNB1 DDC LRRC49 UTP6 WDR49 HSPA1L ROR2 BMERB1 TCF25 IGFALS APOA2 TUSC3 INSC ABCA2 NHLRC1 AMIGO2 EMP3 LDLRAD3 TMF1 CAMK1D COG4 CORO1A VIPR2 ANKRD13C SLC8A1 TOMM40L TMEM177 ICOS MRPL1 ZFR BRSK2 NBN VWA8 SLC23A2 ATXN7 RANBP3 LEKR1 KCND3 ENTPD2 NLRP6 NAALADL2 ETV6 PPP1R1B SMIM29 GABRQ BZW2 ASB1 RECQL5 DAPP1 CEBPE THOC7 IL17F P2RX7 SLC24A4 ITFG1 TANGO2 PTPN13 SMARCA2 CNOT2 RGS12 NOCT PEAK1 PRSS54 ZNF683 MKNK1 PRAG1 ESD NNMT PPP2R3A SPMAP2L STX7 FBXO4 PSPH SS18 KIF13A CEP135 TMEM38B EIF4E2 PDE5A ANKMY2 DDX59 TTN JAK1 HOXA2 DGKB TENM1 HOXC11 KIRREL3 AGBL4 IFT54 IRAG2 ARHGEF6 SERPING1 GRM7 NHS AKAP1 ACTR8 EHMT1 ADGRV1 LEPR CD86 GRIN2A PIK3C3 DHDDS ABHD16B DYNLT3 LTN1 NEB CDK5RAP3 GABRG3 LYAR CYTH1 GGH PDZRN4 CCSER1 THNSL1 EML6 SSH1 BCAM CDH5 MICALL2 TTLL7 MYOM3 SMPD1 TIAM2 PHC2 ERP27 ELMO2 PAPPA2 PTPRK TMEM143 LRP1B SGPP2 AQP4 VTI1A PRPF6 SSBP2 AP2B1 RIF1 TSC22D1 RRAGD CETN2 VARS1 MYO15B UCKL1 EXOC6B EDA2R MTHFR DACH1 CDH13 ENDOV NIPSNAP2 OPN1SW NEUROD2 DNAJA2

Column: Table_1.XLSX-Table14-Unnamed_4
Genes (586): SYBU NEDD9 AKR7A2 YPEL4 INTS6 HEY2 SESTD1 DDX21 NUP133 SAXO1 FAM13C RAD50 TMEM150C PBX1 TSLIG3A NPRL3 EMP3 PAK4 MAGOH DYNC1I1 CDC7 MPDZ USP53 RAD51D SIM1 MACC1 DPH6 GXYLT2 MYOCD CFAP58 SHCBP1 INTS1 SSX2IP SEMA4C TMEM143 NUMBL FNBP1L ALDH9A1 CSNK1G3 SLC1A1 NAMPT ACAP3 VDAC1 MROH6 MS4A18 CPTP MITF TXLNG RNF43 CCNI ASAP3 HTT NF2 COLQ SDC1 CREB5 IFT122 BRI3 SLC6A14 PRKG1 CFAP54 GOLGA3 EFNB3 PRKACB SERPING1 NPC1L1 TBC1D16 SGPP2 PRDM2 TTK BFSP1 EYA2 UBE4A BLM TSLIG3B UBXN4 CCDC171 CNTN3 TEAD4 UNC13B MGST2 SRFBP1 GPA33 HERC3 GRIK4 TLE4 ARSA SUSD2 CCDC175 TTN OPHN1 ASCC3 TAF15 NEB ANTXRL OCIAD2 EXD1 LPP DVL1 CXCL11 SLC34A1 INTS11 FRMD4B DLG2 DDX59 LCT ENDOV TLR4 PDC SPRED2 FAM78B REPS2 DDR2 PDCD1LG2 NOC2L PKN3 UBE2J2 FXYD4 KIFAP3 SAMD12 RAPGEF6 C1QTNF12 MAP4 SEZ6 FER1L5 PGM1 CPQ GABRA2 HMGB1 SLC30A9 RTN1 ST8SIA1 ZDHHC12 MYO1D KDM4C ACTL8 PRDM16 LCP1 MACF1 APBB1IP TMEM184A PHF3 ARAP1 IMMT ERMP1 CSMD3 PKHD1L1 VWF SENP1 PLCXD3 BTG2 BAIAP2L1 NTRK2 CXCL12 SHANK3 MYCBP2 AP2A2 ADGRV1 BIRC6 ELMO2 SRGAP1 SPATA17 TCF25 PTPRG SHB CISD2 PAK1IP1 PPP4R4 AMOT FAM81B IGF2BP2 ARB2A PDZD9 COCH COL24A1 CACNB2 SOX8 SCAPER TRPM2 LMAN2L ACSS1 MTHFR QTMAN HS1BP3 C8B PLEKHG7 MYF6 DTX2 GAS2L3 DCUN1D4 PER2 TMEM268 OGT SH3BP2 NPTX1 WFS1 HES4 HAPSTR2 NECAB3 RTP1 TAS1R3 CBFB UBAC2 SLC66A1 BIN1 MPHOSPH9 NDEL1 SCCPDH PRUNE2 CARMIL1 PRDM6 COL5A3 REC114 CCSER1 SELE FHOD3 MAFK RREB1 CTPS1 SCN1A DLL3 NRP1 EXOC6B UBA6 WDR11 CPB2 FARP1 LYST BAIAP2L2 DLGAP1 GABRB1 FNTA SLC13A3 REDIC1 SOX5 AR CDC42EP1 ABHD2 NBAS KDM6A NFIB PLA2G6 B3GNT9 PDE4DIP RNF216 BACH2 EIF3E SEMA4F CEP170 ZER1 SAMD11 EHBP1 PHAF1 STK32B PHEX PGAP1 SFT2D3 DUSP7 PRKG2 HOXA3 ASTN2 FCGR1A VRK3 ICOS WRAP53 BMPR2 PTPDC1 CEP57 OMA1 APBB2 DHX35 ZNF704 C1RL PADI3 MSANTD1 RHOB MYH10 ICE1 MAPK8IP2 TRAPPC9 KIF23 ANKRD39 FZD1 COQ8B SLC25A48 DOP1B IL17REL SHISA8 CREM PRKCB ANKRD23 NALF2 BMP3 INHBB LRP1B RPTOR SMCO4 SMAD1 HOXA1 MAFB LRRC47 CABIN1 ACADL KDR COG5 UBE2A ATP1B4 MAP1A RFWD3 PAPPA2 ALDH1A3 ODAD1 JPH1 NGEF FRMPD4 CEP120 GDF7 IMPG1 SLC38A2 KIFBP HACL2 DPP7 CCDC146 PDE5A RCL1 OVCH1 ARID5B UTP20 VKORC1L1 MTUS2 SSBP3 SIGLEC11 LDLRAD3 SLIT2 ME1 CXCL1 MYOM3 EVC2 RET CYP11A1 CFAP44 SLC38A6 STEEP1 HDAC6 EFL1 HEPACAM2 ANKRD13C THSD7A TMTC1 PFN3 TRIML1 DDAH1 CREB3L2 NDUFV3 COPRS GSAP TCIM TET3 SOCS2 DCAF13 SEPTIN3 TTLL11 FGF7 SF3B3 IL1RAPL2 BEND4 DBNDD1 DYNLT3 JMJD1C CACNA2D1 SATB1 OSBPL10 GIMAP2 SP4 GUCY2F FSD2 BET1 DNAJC7 KIRREL3 MAN1B1 GRM1 KCNH1 HBEGF LRP8 TTLL7 DENND1A CALCR PCSK6 OXA1L GRAMD1B INTS4 MIS18BP1 COX15 CLCN6 SYNE1 GYG1 UPK3B RAP1GAP2 CTNNA2 RASEF PUSL1 RAP1GDS1 THOC5 RECQL5 RPIA MYO16 SHISA6 ABCB1 LRRC17 AKAP11 STK24 KIF3A ANKRD55 KCNH2 HOXA2 SLC28A1 DMRT1 RBBP7 STYXL2 PUM2 TTC6 EOGT RTN4RL2 PDZD4 CES4A FARP2 TSC22D1 VPS50 PIGK SKOR1 CLEC12A CATSPERB CAPN2 PPP2R2C DISP2 SLC25A13 ADTRP SMARCA4 FOXP1 ERC2 NRBP1 PEBP4 PPIP5K1 SLC25A40 RNF217 CD109 EPHA6 STRN3 LGALS2 RGS5 CSTF2 F12 ZDHHC15 CD69 LLGL2 STX16 APMAP TOPAZ1 BTBD7 DMXL1 KCNJ6 ARL13B GRHL2 ARL1 BTRC FBXL17 SLC43A1 ACR ATP8A1 BUB1B PDE4B DRC4 MC1R ZRANB3 TBCD MAPK10 DOCK9 ANO1 UBE2J1 PIKFYVE GPD2 PRKCA VWA3A IL4 GGA1 EDRF1 TRADD ALMS1 NPTN FBLN5 BLTP3A MYO15B UNC13C ARHGEF6 MMP28 CBFA2T2 KNSTRN AMTN HSD17B2 IPO8 CEP104 ODAD4 KANSL1L SLC39A7 RCN2 MAFF HDAC9 ZC3H13 GRM8 CYRIA FUT4 MROH1 LRRC4C ODF2L DIS3L2 OTUD7A CCDC24 SLC28A3 SMARCA1 DOP1A SORCS2 CDK5RAP2 PAK6 STARD10 SGCA BEX5 DNAJB5 SLC35H1 TERB2 BOC PGK2 FHL5 NOX1 GTF2A1 HNRNPF PSME4 PHF24 CORO2A IGF2BP3 NKIRAS2 KIAA1958 PRMT3 RING1 PADI4 PPP3R1 DFFB OSBPL11 ATG7 SEPTIN11 CLCA2 OSBPL1A SLC37A1 WNT9B TNFRSF13C HAND1 ID2 SLC9A7 CASP1 CUL2 NR3C1 AGMO WDR33 ABAT GALNT13 E2F2 SACK1F CUTC KLHL17 SMTNL2 CITED1 SCNN1D MYO6 UNC79 TP53 SLC25A32 BICC1 SPINK5 NUP205 SOX13 EPAS1 SEMA3C HS3ST2 KANK1 SPIRE2 ERG PMS1
